Gene lists read by software from the paper's tables and supplementary files (Rummagene). Names were converted to human gene symbols, whatever the organism studied; row order is not kept.

Genes (8): ABCF1 BRSK2 DHX29 IQUB NDNF PATJ PODN PUM2
Column: ijbsv20p3923s1.pdf-3-ZN493

Genes (9): MCM7 MOB1A MTHFS MYH1 MYH9 MYL6 MYL6B MYO1G MYO5B
Column: ijbsv20p3923s1.pdf-3-NEBU

Genes (7): IST1 ITCH KCMF1 KIF2C LCN1 LMOD1 LSM12
Column: ijbsv20p3923s1.pdf-5-MA7D1

Genes (21): PRSS2 SLMAP SMC3 SNRPA SNRPD3 SP1 SP3 SPIB SPTBN1 SRSF1 SRSF3 SRSF5 SRSF6 TACC1 TOP1 TRAF2 TRIM24 TRIM28 TRIM3 U2AF2 U2SURP
Column: ijbsv20p3923s1.pdf-6-SCNBA

Genes (20): CLINT1 DHX36 EEF1D EHD1 EHD3 ELP6 ESRP1 FAS FLNA FUS G3BP2 GRSF1 H2AX HBD HNRNPC HNRNPK HNRNPU HSPB8 IFIT1 IFT74
Column: ijbsv20p3923s1.pdf-6-IKZF3

Paper: PMC11302882
